Gene lists read by software from the paper's tables and supplementary files (Rummagene). Names were converted to human gene symbols, whatever the organism studied; row order is not kept.

Genes (9): AHSG, APLP2, APOA1, DBF4B, FGB, GAS6, SERPINA1, SPP1, SPTA1
Column: ijms-25-06995.nxml-Table_2-Protein_Name

Paper: PMC11241616
